Source: Rummagene, which extracts columns of genes from supplementary tables. Genes are given as human symbols even where the study used another organism, and not in the table's order.

Genes (13): IFNG, INSR, TNF, HSF1, RICTOR, EGF, HRAS, E2F1, PTEN, MYC, OSM, MYCN, TP53
Column: oncotarget-08-34552.nxml--Upstream_Regulator
Caption: We next examined the upstream regulators involved in the protein expression responses to KPT-185, AZD-**2**  Upstream factors involved in protein expression responses to KPT-185, AZD-2014, or KPT-185+AZD-2014in MCL cellsKPT-185UpregulatedRICTORTP53DownregulatedMYCMYCNHRASAZD-2014HSF1KPT-185+AZD-2014TNFINSRPTENIFNGOSMp70S6kE2F1EGF

Paper: PMC5470990
